Source: Rummagene, which extracts columns of genes from supplementary tables. Genes are given as human symbols even where the study used another organism, and not in the table's order.

Genes (17): ASIC2, ASPNAT, CACNA1I, CALN1, CEND1, CLSTN2, CTNND2, GPRIN2, KCNAB3, KNDC1, LMTK1, NKAIN2, NPAS4, OPALIN, PAQR6, SNCB, VAT1
Column: Table3.xlsx-Sheet1-18_alternative_proteins_by_intersecting_with_DEGs_and_brain_specific_proteins
Caption: Click here for additional data file

Paper: PMC9595215
